Source: Rummagene, which extracts columns of genes from supplementary tables. Genes are given as human symbols even where the study used another organism, and not in the table's order.

Genes (79): NCOA2 SKIL CSF1R FTH1 POLB KRTAP5-8 GRIA2 BCL11A SLC25A25 LAP3 PCMTD2 CDH4 CDKL1 RMDN1 GIPC1 COLQ HAS1 KCNN2 CAMSAP2 LRP12 TBC1D1 FDFT1 CAMK4 GYPC ZNF608 TSHZ2 BZW2 MAP2K5 SLCO2A1 TRIM11 OR10Q1 BTLA PAXBP1 ERMP1 DOK2 SMURF1 CYSRT1 PRRX1 CAVIN3 CLDN23 KNDC1 MCL1 SLC11A1 SENP7 PRRC2B FOXA1 BICD2 IL2RA GARIN1A ADRB2 MAST4 DNAJC21 POLR3H MYCL PDE4D NXN WIPF2 APPL2 ING3 RANBP2 LHX6 MTHFD1L PID1 LTA4H PTRH1 KIF13A SYNGR1 MITF P4HB OXA1L KLF7 SRRM1 VNN2 IFIT1 EIF5AL1 DNAJC5 LRCH1 ASPRV1 HPSE2
Column: supplementary_table_3_elac035.xlsx-Sheet1-Supplementary_Table_3_List_of_germline_mutations_identified_in_core_promoters
Caption: of 220 distinct mutations in 108 core promoters of 119 genes (Table 1A and **Supplementary Table 3**)  Click here for additional data file

Genes (442): BIN1 ST8SIA1 ESR1 BASP1 ZNF266 GABRA3 RNF225 NAA38 TNR PLAG1 GRIK4 JADE1 ZNF80 CDH9 HACD2 CCDC93 PABPC1L ZBTB2 MEIS2 RASA4B CALCR HMBOX1 ATL3 CEL KLF4 CLCNKA CSNK1E MPHOSPH8 DAZAP1 KLHL32 ASB9 PRSS27 ALOX5AP DUSP4 KCNA1 NCAPD3 ARHGAP6 NRXN1 MYOC HCAR2 PSMC1 KLHL31 IFIT1 SRP72 CTNNB1 MCMDC2 MAP7 CCR6 REM2 DCAF4L1 SPACA4 CANT1 S100A13 TCF4 FNDC4 RIN2 IRF2BPL HPCAL1 EIF2B5 MCF2L2 NAB1 IDE PPP5C ADAMTS17 SPATA6L SNX11 LMOD3 BEX2 CHRM3 MAPRE2 USP29 SLC7A3 BDH1 APOBEC1 FHIP2B FAM131B TRIM37 SGIP1 GNAI2 TPSD1 KIAA1549 WDR70 IFT38 LRRC27 KCNK6 HMGB3 ASCC2 PKLR AXL MSN NDRG2 TNFSF15 ARPP19 MTF2 CARD10 CCDC134 LRRC75B SRRM1 HLA-DRB5 MBOAT2 ZNF350 TXNL4A ESRRG BCAR1 MTHFD1 DUSP26 NXPH4 BRD3 MEA1 ADGRG1 USP17L17 MFAP2 RAB4A AHCTF1 GNB2 CAMSAP3 ADARB1 SLC5A12 GPSM1 MORF4L1 TGIF2LY CD180 APEX2 BCL7A FBXO33 RASAL1 MRPS33 PRKAR1B LETM2 CSNK2A2 CDIP1 RCN3 HEPHL1 SCAMP2 OVGP1 PCYT2 SCMH1 KTN1 WDR1 IGSF23 ABCC5 MTMR7 SYBU MMP24 POLB ZCCHC3 SMAD1 DEFB124 ARHGAP20 BCL11A SLC29A1 PCDHB16 SLIT2 RNF223 VPS36 UGT2B4 TFDP3 KIAA1217 PXDC1 ZSCAN30 NXNL1 CAMK2G RESP18 UNC45A HNRNPF PRMT2 PHF24 HIPK1 BRWD3 RASGEF1C GPI NRF1 ARRDC3 PTPN3 ZNF845 UNC79 CECR2 HMGA1 TP53I11 GUCA2B EPS8L2 PDE4D ERCC6 DCBLD1 ADGRE2 DNA2 TRIM11 RPS6KA6 MRPL42 NADK2 NFIB TMEM109 CRYL1 RAB33B CBLB SLC35G5 BMF ATXN2L BIN2 ETV1 DNAAF1 AK5 PTPRN2 CYSRT1 TCN2 CPSF4 QNG1 HOXC8 KLF7 CITED2 KCTD1 MC5R STK39 SLC6A9 HECW2 RORA PPP1R27 TYK2 ADRA1B PLEKHG3 CBL RAPH1 GET1-SH3BGR TMEM70 LINGO1 USP7 MYO16 FHL1 CSRNP1 AMPD2 C11orf68 LRP12 IFIT2 RNASET2 FZD6 HSDL1 GLS GLRB GBP2 ZNF507 KRTAP5-10 AVPI1 POLR1E ZBTB35 DDIT4 DUSP8 TNK2 COLGALT2 SBF1 EGR2 DBN1 LCLAT1 BRICD5 SMARCAD1 AKAP6 TM4SF18 LARP6 ETV4 DRD3 CD48 BEST1 CTSS SIRAL2 NMB CFAP74 FAM3B CDK19 PIAS1 S100P IREB2 TNFSF10 ARHGEF2 CLEC2B B4GALT2 CACNB4 GPT2 DLGAP4 ADRA1D SEM1 MCFD2 DBNDD1 BRD4 CUL3 TINAGL1 SLC34A1 SF1 TRAF3IP2 GLTP RTN2 ADAM30 C11orf87 IFRD1 FSHR CHURC1-FNTB SLC43A3 GBA1 RAB43 CHL1 SMAD9 DOK2 OR2T29 PIGZ CPEB4 TOMM40L AGRP KRT33A HSF2 SLC1A2 MKNK2 PTPRD NAA40 NEDD4L PPARGC1A ZYG11A RNF186 SAPCD2 SOX5 CABYR CORO1C EXOC3 JAKMIP1 ABCC1 GOLGA3 ZNF518A TSKU CLEC4D C1orf162 SAMD1 KLF8 POLR2E PPM1A LIG4 MAGEB16 LYSMD2 PLXDC1 PCDHB5 COQ3 NIPA1 ZNF165 UQCRHL MTCL1 ETS1 ACVR2A TET2 EIF5A HJURP TBX3 CENPI PAG1 DLG2 APBB1 FPR1 CCL25 STAG1 CAPG MTMR4 INSR DPP8 OPRM1 SLFN13 MAP7D2 NCOA2 TCF7L1 FBXO7 RPSA ING1 SLC4A3 FAM177A1 MRGPRX3 PRKG1 TOP6BL CDYL EPPK1 RFPL4A TEX13B CLIP4 ST6GALNAC1 ISLR PDE3A WIPF2 EXT2 TCEAL4 ANKRD33 RNF145 HAPLN4 NR3C1 SEC16A TP53 ZNF492 FHIP1A TRIB2 SPAAR AFDN TAAR5 SRM IGF2BP1 TGFB3 MTRFR OR10G9 HDHD5 MSI2 SPATS2L CCDC15 MIMS1 CHN1 SPSB1 CEP120 RAP1GAP2 APC SLC2A8 PCNX3 C9orf72 HCAR3 C20orf173 OR7A10 PRDM2 PLXDC2 SLC6A7 MAPK7 GEN1 DCK CDC50B NSD2 TAL1 GALNT3 TLK2 CAMSAP2 ARL11 PEPD PRAMEF1 SLC39A8 PPP2R2B RDH8 ANXA5 PLAGL1 P4HA2 FAM110A IL2RA CX3CR1 SERPINF2 PITX3 IFNL3
Column: supplementary_table_2_elac035.xlsx-Sheet1-Supplementary_Table_2_List_of_somatic_mutations_identified_in_core_promoters
Caption: 932 distinct somatic variants in 619 core promoters of 649 genes (Table 1A and **Supplementary Table 2**)  Click here for additional data file

Genes (23): DOK2 P4HB BTLA IFIT1 ERMP1 TRIM11 SKIL MTHFD1L CLDN23 MYCL TBC1D1 GIPC1 FTH1 SNRNP25 IL2RA CAMK4 SLC11A1 POLR3K LAP3 EIF5AL1 BZW2 BCL11A VNN2
Column: supplementary_table_6_elac035.xlsx-Sheet1-Supplementary_Table_6_Germline_core_promoter_mutated_genes_with_altered_gene_expression
Caption: and TRHDE-AS1 as the highest of 17.3-fold decreased expression (Figure 2C and D, and **Supplementary Table 6**)  Click here for additional data file

Genes (17): ADRB2 LHX6 GRIA2 HPSE2 ZNF608 MITF KLF7 PID1 RASA4 MAST4 SLC25A25 HAS1 ASPRV1 TSHZ2 KIF13A GYPC LRCH1
Column: supplementary_table_6_elac035.xlsx-Sheet1-Unnamed_4
Caption: and TRHDE-AS1 as the highest of 17.3-fold decreased expression (Figure 2C and D, and **Supplementary Table 6**)  Click here for additional data file

Genes (127): RASAL1 DRD3 SRM LINGO1 IL2RA SLC6A7 TMEM70 CAMSAP3 TNFSF15 TOMM40L OPRM1 SAPCD2 RNASET2 HJURP CANT1 GLS JAKMIP1 PCYT2 MRPS33 NCAPD3 EIF5A GEN1 IFNL3 DOK2 MYO19 ALOX5AP IGF2BP1 RASGEF1C APEX2 HNRNPF ADAM30 IFIT1 NXPH4 C6orf52 PAG1 GALNT3 ABCC1 C1orf162 SAMD1 FPR1 LCLAT1 OR2T29 ING1 TOP6BL PIGW DCBLD1 PLAG1 KIAA1549 RAB43 CD180 HMGA1 CHRM3 ALOX12B IGSF23 CCL25 MBOAT2 SAMD3 PRSS27 MIMS1 GABRA3 CLEC4D HMGB3 SGIP1 DBNDD1 SLC34A1 DCAF4L1 MSN HLA-DRB5 GNB2 MFAP2 MEA1 TXNL4A TRIM11 CCRL2 CAPG TNR ZNF165 CENPI IFIT2 HAGHL BDH1 GBA1 COQ3 BIN2 CCDC134 SLC6A9 AMPD2 RFPL4A MAP7D2 ZYG11A BASP1 EPPK1 LACC1 GPI BCL11A FZD6 CDK19 BMF MAP7 S100P HPCAL1 CTSS ARL11 BMPR1B RAB3A CCR6 PPP1R27 ZNF492 TEX13B FAM110A NUF2 DNA2 ZNF80 ARHGEF2 CD48 DBN1 GPT2 PKLR CCDC78 SLC39A8 CEL GRIN2D DCK B4GALT2 SLC43A3 CECR2 PAK1IP1
Column: supplementary_table_5_elac035.xlsx-Sheet1-Supplementary_Table_5_Somatic_core_promoter_mutated_genes_with_altered_gene_expression
Caption: and MYOC as the highest of 46.4-fold decreased expression (Figure 2A and B, and **Supplementary Table 5**)  Click here for additional data file

Genes (79): LETM2 FAM3B ACVR2A SYBU ZNF559 NEDD4L ARRDC3 TINAGL1 EGR2 PLAGL1 HCAR2 DNAAF1 SMAD9 ZNF559-ZNF177 HAPLN4 PITX3 KCNA1 PPP2R2B TMEM91 PLXDC1 CALCR CDH9 UGT2B4 CHL1 ESR1 SLIT2 TPSD1 FHL1 TAL1 CRIM1 CARD10 PDE3A CSRNP1 RORA TCF4 CX3CR1 TMEM204 AK5 DOCK9 RPS6KA6 DEFB124 AKAP6 LARP6 ADRA1D RNF186 NR3C1 ARHGAP20 SPATA6L RGS5 KLF7 NRXN1 FNDC4 ISLR ARHGAP6 MEIS2 SOX5 APBB1 KLF8 FAM131B SLC7A3 MRGPRX3 MYOC CITED2 TBX3 NXNL1 CACNB4 CLCNKA C11orf87 JADE1 PRKG1 DLG2 ETV1 KLF4 ADRA1B CALML3 COLGALT2 KLHL31 NDRG2 SERPINF2
Column: supplementary_table_5_elac035.xlsx-Sheet1-Unnamed_4
Caption: and MYOC as the highest of 46.4-fold decreased expression (Figure 2A and B, and **Supplementary Table 5**)  Click here for additional data file

Paper: PMC9853936
